Paper: PMC11760808
Source: Rummagene, which extracts columns of genes from supplementary tables. Genes are given as human symbols even where the study used another organism, and not in the table's order.

Column: mmc1.docx-0-Gene
Genes (7): BGLAP, GAPDH, MRC1, PECAM1, RUNX2, SLC7A11, VEGFA
